Gene lists read by software from the paper's tables and supplementary files (Rummagene). Names were converted to human gene symbols, whatever the organism studied; row order is not kept.

Genes (44): FAT2, PARD6G, S100A2, ALDH1A3, NYNRIN, FBXO27, AQP3, GPX2, MICALL1, DEFB1, CLDN4, TP53INP1, PTPN13, ADIRF, KRT23, FRMD3, CRAT, MDFI, FNTB, S100A3, LRRC8A, MALL, METRNL, S100A9, RIC1, DUOXA1, ABCA12, SH3RF2, TRIM29, OVOL1, TACSTD2, ITGA2, DUOX2, GRHL3, CLIP4, FRMD6, CTTNBP2NL, KREMEN1, MPZL2, GJB4, KDM5B, PROM2, CLDN1, PKP1
Column: 41392_2023_1511_MOESM2_ESM.xlsx-E6b_Regulatory_unit_top_genes-Unnamed_777
Caption: to various clusters using well-established sets of marker genes (Fig. 3c and Supplementary Data **1**)  Supplementary Data 1

Genes (33): WNK4, CASD1, ZNF835, ZDHHC8, FBXL22, PROK1, SLC26A7, TLDC2, CR1L, SLC23A1, SPTLC1, SLFN12L, BBS12, HGD, LARP6, COLQ, LRRC47, PLEKHB1, CLK1, AGK, BAIAP3, CPNE8, ENPP5, TAF9B, KCNN3, TIMP4, ZNF112, OPRL1, PKD1, CWH43, TOP1MT, ODAD2, TPRA1
Column: 41392_2023_1511_MOESM2_ESM.xlsx-E6b_Regulatory_unit_top_genes-Unnamed_778
Caption: to various clusters using well-established sets of marker genes (Fig. 3c and Supplementary Data **1**)  Supplementary Data 1

Genes (38): FMN1, CYP2A13, CTSL, ZNF433, BARX2, SMO, TNFRSF18, HACL2, CERK, BLOC1S5, TMEM225B, VIPAS39, CD14, RHCE, ACCS, CLU, SULT1A3, BTRC, AAR2, NFKB2, PI4KB, HAAO, POLB, CC2D1B, LY6G6C, LGSN, KHDC1L, RNF25, ZNF197, TMEM102, HSPB3, NTAQ1, PGAM2, CPT1B, ACBD4, TFIP11, TXLNG, NMUR1
Column: 41392_2023_1511_MOESM2_ESM.xlsx-E6b_Regulatory_unit_top_genes-Unnamed_779
Caption: to various clusters using well-established sets of marker genes (Fig. 3c and Supplementary Data **1**)  Supplementary Data 1

Genes (36): ITGB3BP, DNASE1L3, ZNF2, NT5DC1, PDZD2, HSPB9, HYAL1, INPP5B, ZNF254, TLR5, DAPP1, NR4A3, MAP2K4, B3GAT1, CLCNKB, TRMO, CEP57, GLTPD2, CDK2AP1, ZNF738, ZNF277, APOL4, SLAMF1, SHANK2, GSTM2, LAMP5, CATSPERG, SPIN3, RGS10, FZD1, IPO13, SPRR1A, TMEM18, ZBTB14, RGL1, GXYLT2
Column: 41392_2023_1511_MOESM2_ESM.xlsx-E6b_Regulatory_unit_top_genes-Unnamed_780
Caption: to various clusters using well-established sets of marker genes (Fig. 3c and Supplementary Data **1**)  Supplementary Data 1

Genes (37): HABP4, SART3, CSF3, MYOZ1, COL24A1, TMEM213, SPDYA, NPIPA5, SYCP2, CD300E, UGGT2, KLHDC7B, SEMA3E, ZNF169, GGTLC1, IL11RA, ZNF385D, SAMD4A, KDM5D, AQP4, NSMCE3, IQSEC2, SRR, DDR2, CASP10, BLTP1, CTNS, DPH5, HEATR5B, PRPF3, C1GALT1, RHOBTB2, EHMT2, CDNF, RWDD2A, NXF1, SLC36A1
Column: 41392_2023_1511_MOESM2_ESM.xlsx-E6b_Regulatory_unit_top_genes-Unnamed_781
Caption: to various clusters using well-established sets of marker genes (Fig. 3c and Supplementary Data **1**)  Supplementary Data 1

Genes (36): FBXL22, AMZ1, FBLN7, ICAM4, ZNF25, ZSWIM3, DMXL2, ANGEL1, POLD1, HIGD1B, USP49, SLC47A1, SV2B, MON2, CRELD1, LRRC2, HNF1B, ATL1, LAMA3, E4F1, ERCC8, MBTPS2, GPAM, SNX31, ZNF614, ALKBH2, SNRPN, POSTN, ITPKA, PAX1, SH3TC2, PRR3, TBC1D10C, TRIM52, SLC16A1, COL6A6
Column: 41392_2023_1511_MOESM2_ESM.xlsx-E6b_Regulatory_unit_top_genes-Unnamed_782
Caption: to various clusters using well-established sets of marker genes (Fig. 3c and Supplementary Data **1**)  Supplementary Data 1

Genes (46): TGIF2, NCBP1, IFI44, IFIH1, RNF216, OAS2, FRYL, ZCCHC2, EIF2AK2, TCF7L1, AGAP1, SAMD9L, CALCRL, CBL, JAK2, IFIT3, ADGRE2, RIGI, SP110, PPP1R14D, USP33, CARD11, APOD, LETM2, MX1, XAF1, TOR1AIP1, SNX27, GOLGA7, CMPK2, ATM, TFPI, PARP9, IFI44L, SLC30A1, WBP1L, SH3GL3, AR, ZNF763, ASNS, SOX5, THSD7A, PTK2B, ARHGAP5, STAT1, LYSMD2
Column: 41392_2023_1511_MOESM2_ESM.xlsx-E6b_Regulatory_unit_top_genes-Unnamed_783
Caption: to various clusters using well-established sets of marker genes (Fig. 3c and Supplementary Data **1**)  Supplementary Data 1

Genes (35): MPP3, JDP2, ARSD, NXPE3, BTN2A2, ZNF674, MXRA5, PRRT2, ICOS, BCAT1, FFAR4, TRAF2, KRT4, TRIM39, RGS14, SMG9, SHISA6, CTPS1, SHPRH, HRH1, ZFP30, PARP12, C5orf63, NANOG, ZNF649, FAT1, SLC25A1, TUBD1, KRABD2, NABP2, RFTN1, KDM6B, VPS33B, SACK1A, SLC38A12
Column: 41392_2023_1511_MOESM2_ESM.xlsx-E6b_Regulatory_unit_top_genes-Unnamed_784
Caption: to various clusters using well-established sets of marker genes (Fig. 3c and Supplementary Data **1**)  Supplementary Data 1

Genes (31): GINS4, ZNF584, MUC12, TBC1D31, AGBL3, XKR6, TMEM268, ATN1, EVL, AKAP6, THAP3, BTBD1, PNPO, SRCIN1, BNC2, VEPH1, MGA, YAE1, FOXJ1, FBXL2, AGAP6, CAPN10, INTS9, ZNF749, KRT81, MKS1, QTGAL, LARGE1, TXLNB, CLU, H4C4
Column: 41392_2023_1511_MOESM2_ESM.xlsx-E6b_Regulatory_unit_top_genes-Unnamed_785
Caption: to various clusters using well-established sets of marker genes (Fig. 3c and Supplementary Data **1**)  Supplementary Data 1

Genes (46): PRKCB, CST4, PARD3B, PHYKPL, MYO1B, ACBD4, GALNT6, LAG3, C16orf89, CHP2, RIMS1, CDH26, CEACAM6, DPP4, PPAT, ADRA2A, NTRK2, GSN, DXO, STXBP6, GPX8, SLC4A4, TMEM45A, BMPR1B, SCNN1G, ODF2L, FASLG, IL1R2, CYP2C18, CXCL6, TSPAN8, SHH, ASTE1, INSR, WNK2, PKN3, GRAMD2B, CAPN8, SLC35D4, DISC1, MUTYH, TGM2, EARS2, PTGFR, CXCL1, CLCA2
Column: 41392_2023_1511_MOESM2_ESM.xlsx-E6b_Regulatory_unit_top_genes-Unnamed_786
Caption: to various clusters using well-established sets of marker genes (Fig. 3c and Supplementary Data **1**)  Supplementary Data 1

Genes (38): ZNF165, CEBPA, SAXO4, BCAT1, ZNF266, MTTP, MYCT1, MAP7, SYTL3, DDX55, TRDMT1, ASTN2, GYS1, ZNF626, ADAMTSL5, BAALC, BLTP1, LAMB2, GALK1, SLC51A, TENT5C, CCL3L1, ZNF107, ZNF195, MSX1, B3GNT8, FAIM, FAM149B1, ARL4D, TMEM102, DPP4, C1QTNF1, ARX, POLR1C, PTPRT, MYNN, ZKSCAN2, KMT5C
Column: 41392_2023_1511_MOESM2_ESM.xlsx-E6b_Regulatory_unit_top_genes-Unnamed_787
Caption: to various clusters using well-established sets of marker genes (Fig. 3c and Supplementary Data **1**)  Supplementary Data 1

Genes (51): CTR9, EXOC4, MSL3, NUCLEOLIN, HNRNPLL, DCAKD, SMARCA5, SF3B1, RNF20, BCLAF1, KRIT1, SCAF11, DOK7, GPBP1, RAD21, ZC3H7A, RBL2, LUC7L, DDX5, FTSJ3, U2SURP, CEBPZ, PDCD11, SUPT16H, HNRNPU, GTF2I, CBX5, ZRANB2, PLEKHG7, SMC6, OBI1, RAD17, LYRM2, NIPBL, DCTN1, TPR, MTBP, FXR1, MATR3, PCGF6, DDX17, VEZF1, UPF2, FUBP1, UFL1, PRKDC, ILF3, KHDRBS1, GTF2H1, EIF3A, HNRNPC
Column: 41392_2023_1511_MOESM2_ESM.xlsx-E6b_Regulatory_unit_top_genes-Unnamed_788
Caption: to various clusters using well-established sets of marker genes (Fig. 3c and Supplementary Data **1**)  Supplementary Data 1

Genes (34): CLN8, RUFY4, HIVEP3, QSOX2, ITGA10, SETD1A, PER1, SFT2D3, PRDM11, FDXACB1, SLC19A2, LIN52, ZNF230, SLX4IP, SPEG, RNGTT, LSS, TIGD5, CYB561D1, VEPH1, PTPN23, RBBP5, NANOG, TBX19, WDR36, NR1D1, THRA, DEPP1, PPP1R3B, SENP1, WDR89, PTPN21, CABLES1, MAP3K3
Column: 41392_2023_1511_MOESM2_ESM.xlsx-E6b_Regulatory_unit_top_genes-Unnamed_789
Caption: to various clusters using well-established sets of marker genes (Fig. 3c and Supplementary Data **1**)  Supplementary Data 1

Genes (46): PDGFD, SCGN, HOXB2, CALCA, ADCYAP1, SYT1, PCSK1N, DNAJC6, SCG3, CACNA1A, ELAVL4, SNAP25, SV2B, IGSF8, BEX1, ELMO1, FBXO22, TLDC2, NRCAM, S100B, NEB, DUSP26, PTGFR, CHGB, JAKMIP1, BAALC, CCDC3, TRIM9, FUT1, SCG2, NALF1, GPR18, GIMAP1, SLITRK6, IL26, NRXN1, CPE, HOXB4, CELF4, GP2, CADM2, IGFBP7, SHISAL1, ASCL1, SHH, SLAMF1
Column: 41392_2023_1511_MOESM2_ESM.xlsx-E6b_Regulatory_unit_top_genes-Unnamed_790
Caption: to various clusters using well-established sets of marker genes (Fig. 3c and Supplementary Data **1**)  Supplementary Data 1

Genes (40): SIX5, LPIN3, GHDC, LGALS9C, MDH1, OSR2, PRIM1, IFI30, PKD2L2, ACTR10, BLVRA, EPOR, ANKRD37, CFD, COQ2, CTSW, HERC5, COPS5, DDX56, CRYM, VDAC3, UPK1B, MT1E, PDE4C, FATE1, AADAT, GNLY, MT1X, EXOSC2, CDK8, PCCB, LZTR1, DHRS4, PSMD14, DKC1, WDR18, APOBEC3G, SCNN1B, NTHL1, ELN
Column: 41392_2023_1511_MOESM2_ESM.xlsx-E6b_Regulatory_unit_top_genes-Unnamed_791
Caption: to various clusters using well-established sets of marker genes (Fig. 3c and Supplementary Data **1**)  Supplementary Data 1

Genes (42): TLR2, DHRS4, FGFBP2, FBLN1, SERPINB7, SYNC, TIGIT, DHX58, NXF1, PTPRS, CCDC149, ZNF492, ZNF354B, ZBTB1, TBX1, NBN, MS4A2, MYOC, AIF1L, DORIP1, ADGRV1, NRG2, CD200, WRN, CD200R1L, CYP51A1, CPED1, MMP10, CLK3, AVIL, TAF9B, TRPC6, GCNT7, OAS1, TWF2, UBE2W, KCTD14, INSR, MT1A, PLAA, KRT40, CDCA7
Column: 41392_2023_1511_MOESM2_ESM.xlsx-E6b_Regulatory_unit_top_genes-Unnamed_792
Caption: to various clusters using well-established sets of marker genes (Fig. 3c and Supplementary Data **1**)  Supplementary Data 1

Genes (40): HMGCS2, KIR3DL2, ANKRD31, CDC42BPA, C18orf32, SCNN1G, COL27A1, FIBIN, LPIN3, CHTF18, ZNG1B, MST1, LUC7L, DCAF10, ZC3H10, ZNF853, PRDM16, SNUPN, SMIM24, ARHGEF15, CX3CR1, HAPLN3, MAP3K7CL, ALPK3, TNFRSF10A, ZBTB26, ANKHD1-EIF4EBP3, SULT1A3, HCFC2, SLC26A2, PRKCA, CHD7, ZNF525, FCN1, USP38, USP40, MSMO1, TTI1, CXCL6, XG
Column: 41392_2023_1511_MOESM2_ESM.xlsx-E6b_Regulatory_unit_top_genes-Unnamed_793
Caption: to various clusters using well-established sets of marker genes (Fig. 3c and Supplementary Data **1**)  Supplementary Data 1

Genes (37): MICA, ECRG4, CYTH3, MCRS1, CLIC5, ZMIZ2, KHK, SMARCD1, ANKS6, PHAF1, ZDHHC14, FBXO39, TJAP1, AGPAT5, IL12A, GIGYF1, ZNF860, SKA1, C2CD4D, USP20, NFXL1, RNF208, TMPRSS5, RNF175, NINL, RHBDD3, EOLA1, RALGAPB, RUSC2, S100A5, SMG9, ACTR5, CDC45, ANGPT1, VEGFA, TMEM115, TMC1
Column: 41392_2023_1511_MOESM2_ESM.xlsx-E6b_Regulatory_unit_top_genes-Unnamed_794
Caption: to various clusters using well-established sets of marker genes (Fig. 3c and Supplementary Data **1**)  Supplementary Data 1

Genes (35): TDP1, CFAP92, C2CD2L, CSMD1, BRF1, ARHGEF33, SLC24A1, NOTCH4, FAM151B, ZNF713, XCL2, MT3, FBXW10, POLI, FCSK, KCTD16, MROH9, FNDC11, ACOT8, OFD1, IFT46, CASP5, C3orf52, P2RX6, DPY19L3, ECRG4, ZNF550, ZDHHC23, C6, ERCC3, SSUH2, SIAH3, BMP6, COL28A1, CCDC184
Column: 41392_2023_1511_MOESM2_ESM.xlsx-E6b_Regulatory_unit_top_genes-Unnamed_795
Caption: to various clusters using well-established sets of marker genes (Fig. 3c and Supplementary Data **1**)  Supplementary Data 1

Genes (39): INTS6L, OGG1, NOS2, PLCXD1, SBNO2, EPHX2, ITGAX, ZAP70, UBALD2, SAMD4B, IDUA, B3GALT2, USP30, PCDH7, STH, ARB2A, SAMD13, MROH7, CIART, USF1, FANCG, P2RY13, ITGA8, CARD6, MBD3L1, ARHGEF10L, CLDN23, ANKIB1, CCM2L, FBXL18, WDR7, PDE4A, DONSON, NRG4, EDRF1, MTERF1, CAMK4, WNT2B, C11orf68
Column: 41392_2023_1511_MOESM2_ESM.xlsx-E6b_Regulatory_unit_top_genes-Unnamed_796
Caption: to various clusters using well-established sets of marker genes (Fig. 3c and Supplementary Data **1**)  Supplementary Data 1

Genes (42): TYSND1, GON4L, ZC3H3, MESP2, NEK6, NOL10, SLC30A7, GPHRA, ZNF791, PPFIA1, RPUSD4, C12orf43, IGFBP5, ICE1, MAGI1, PAGR1, CCDC77, ST3GAL5, SYNPO2, MOB3C, HLX, SLC10A7, ZNF577, POLD1, ATOH8, ZDHHC16, TRMT13, IRAG2, GRAMD4, SLAMF6, SARS2, KIN, ZNF845, ARHGEF38, FZD8, GATA3, CCNJ, ABCB1, SPRED2, NPW, RCOR3, SP4
Column: 41392_2023_1511_MOESM2_ESM.xlsx-E6b_Regulatory_unit_top_genes-Unnamed_797
Caption: to various clusters using well-established sets of marker genes (Fig. 3c and Supplementary Data **1**)  Supplementary Data 1

Genes (45): PLEKHG2, MPI, ZNF708, ANGPT2, DERL3, CD300LG, SPARCL1, PEAR1, PALD1, BATF3, IGFBP7, HIGD1B, C1QTNF9, MFGE8, TMEM100, PGF, ARMCX1, KLK4, CNRIP1, PDK1, CYBA, GOLIM4, IL2RB, PLAC9, ITM2C, COXFA4L2, NOTCH4, CAVIN3, ITGB1BP2, HOXA7, CD79A, APOBEC3G, LYVE1, RGS5, EAF2, LRRC70, JCHAIN, FEZ1, ZBTB20, ANXA6, CXCL14, CETP, HYAL2, DLL1, ENPP2
Column: 41392_2023_1511_MOESM2_ESM.xlsx-E6b_Regulatory_unit_top_genes-Unnamed_798
Caption: to various clusters using well-established sets of marker genes (Fig. 3c and Supplementary Data **1**)  Supplementary Data 1

Genes (35): SUFU, UAP1L1, CHFR, CYSLTR1, SHROOM1, TIGD7, WARS2, TMEM135, DUSP6, RARRES1, FXYD2, TBL2, PLAC8L1, KLB, PPP1R14D, ZBTB2, PLPP6, ARL8A, TRPM7, CXCL14, ATPSCKMT, PIWIL2, FOXO6, ZNF519, PCDHB16, LARP1B, DGKG, POLE, PLSCR2, ACTR1A, CHRNA5, HHAT, ABHD8, MYPOP, DHX37
Column: 41392_2023_1511_MOESM2_ESM.xlsx-E6b_Regulatory_unit_top_genes-Unnamed_799
Caption: to various clusters using well-established sets of marker genes (Fig. 3c and Supplementary Data **1**)  Supplementary Data 1

Genes (41): CATSPERB, FASTKD3, LRRC4B, SENP5, DORIP1, DHTKD1, FUT8, RPS6KC1, NKIRAS1, ETNPPL, TAMM41, WFDC1, PGF, PDGFRB, MTA2, ZNF506, ZNF654, SLC61A1, MZB1, CASQ2, ZSCAN9, COXFA4L2, ARAP3, B3GAT2, UNC119, RASL11A, LMBR1, PTPRS, TNFRSF17, PTP4A3, PRPF39, SLC6A14, XRRA1, RGS5, ZBTB10, RCSD1, ZCCHC7, C3orf70, TBX15, CNGA1, COX4I2
Column: 41392_2023_1511_MOESM2_ESM.xlsx-E6b_Regulatory_unit_top_genes-Unnamed_800
Caption: to various clusters using well-established sets of marker genes (Fig. 3c and Supplementary Data **1**)  Supplementary Data 1

Genes (28): PGBDF, SDR42E2, TEX46, AFG2B, TTC9B, RAB28, GABRB3, ARHGEF40, LRRC45, IFFO1, MFNG, CYTH4, ARX, FTCD, COX7A1, GFRAL, RAVER2, HEXIM2, REEP1, ZNF709, AQP10, C16orf54, SPAG5, P2RX1, AVPR2, ACSS3, PLG, RIPOR3
Column: 41392_2023_1511_MOESM2_ESM.xlsx-E6b_Regulatory_unit_top_genes-Unnamed_801
Caption: to various clusters using well-established sets of marker genes (Fig. 3c and Supplementary Data **1**)  Supplementary Data 1

Genes (34): GPS2, BOK, TOR1A, ACVR2A, GLIPR1L2, PPP6R1, KRT4, DBNDD1, S100A5, C16orf95, RNF212, CHSY1, CALN1, ADM, ARHGAP6, PIGG, CCDC71L, RPTN, ALG13, PLSCR4, DCHS1, SLAMF8, PDE6G, MTNAP1, TBC1D12, CCL7, MAP3K4, WDR24, SCARB1, MT1G, ADAMTS14, FAM151B, LILRA4, BANK1
Column: 41392_2023_1511_MOESM2_ESM.xlsx-E6b_Regulatory_unit_top_genes-Unnamed_802
Caption: to various clusters using well-established sets of marker genes (Fig. 3c and Supplementary Data **1**)  Supplementary Data 1

Genes (41): NOS1AP, ZNF567, IRAG1, ADAP2, TFF2, PAQR6, CCDC112, SOX2, MAML1, HR, C10orf53, CALHM6, GADD45G, KLK11, PON3, NTM, ZNF140, TPM1, SERPINA11, HMCN1, ODF2L, ACTG2, PPP1R1A, PDE8B, LIPE, USP20, ARHGEF38, GALNT6, TBC1D25, IGSF6, PDK2, BRAF, CWF19L1, NAALADL2, P2RY13, UBE2D4, VN1R2, POLK, AMN, LHFPL7, E2F8
Column: 41392_2023_1511_MOESM2_ESM.xlsx-E6b_Regulatory_unit_top_genes-Unnamed_803
Caption: to various clusters using well-established sets of marker genes (Fig. 3c and Supplementary Data **1**)  Supplementary Data 1

Genes (40): FDCSP, ZDHHC17, ZBTB26, VMA12, USP6NL, PCDHB13, RANBP10, BCDIN3D, PWWP2A, NCOR2, ARHGEF38, SOSTDC1, PAQR8, SCRG1, NRCAM, ABHD2, RPTOR, TPD52L2, COA7, VEZT, GMEB2, FST, PAWR, RPRD1A, WDFY2, EMSY, SH3D19, HNRNPU, CXADR, BRPF3, CRAMP1, THSD7A, RUSF1, PIK3C3, B4GALT4, RALGPS1, PDCD11, FAM193B, ZNF507, ZBTB5
Column: 41392_2023_1511_MOESM2_ESM.xlsx-E6b_Regulatory_unit_top_genes-Unnamed_804
Caption: to various clusters using well-established sets of marker genes (Fig. 3c and Supplementary Data **1**)  Supplementary Data 1

Genes (38): GSDMC, PPP6R1, RAPGEF2, JMJD6, TUBGCP6, FAM193A, IGFBP5, MIER1, RANBP10, KRABD5, RBM23, PHC3, TMPRSS11D, ERMAP, MPV17L, RNF40, CD96, ZDHHC8, NPR1, COL8A2, AP4B1, EMC1, POLRMT, ZNF791, AFG2A, CDC25C, BMPR1A, NFKBID, NMT1, TBC1D22A, RBM45, ANGEL2, SLC9A5, FZD8, NCLN, SCAF1, TAF8, DDN
Column: 41392_2023_1511_MOESM2_ESM.xlsx-E6b_Regulatory_unit_top_genes-Unnamed_805
Caption: to various clusters using well-established sets of marker genes (Fig. 3c and Supplementary Data **1**)  Supplementary Data 1

Genes (47): JAKMIP1, LEF1, MYRIP, FBLN7, FOXP3, CORO1A, RAB33A, GATA3, ZBTB32, NINJ2, CTLA4, PRB4, SOCS2, IL32, TSPAN31, GPR85, CMTM3, SOCS1, ZBTB25, MIMS1, SELL, CD28, PLK3, STK17B, AGMAT, NRBP2, STMN1, IL2RA, INTS4, CISH, CADPS, KLKB1, SIRPG, ICOS, SLC68A1, GNG2, NCAPH, CDH23, LAIR2, CTSD, CPA5, APOBEC3H, CDCA7L, PTP4A3, SH2D2A, RASSF5, TTC13
Column: 41392_2023_1511_MOESM2_ESM.xlsx-E6b_Regulatory_unit_top_genes-Unnamed_806
Caption: to various clusters using well-established sets of marker genes (Fig. 3c and Supplementary Data **1**)  Supplementary Data 1

Genes (44): ECI1, RYR3, PGAM2, ASCC3, WDR24, LRRC37A3, C2CD4B, QTGAL, PPP1R35, PIAS4, CEP76, MFSD2A, MTERF3, NFXL1, REM1, CEP120, ASIC1, VPS13B, ACE, RELT, BAALC, STT3A, GTF3C3, ZDBF2, NEK4, SLC35G1, REEP4, ZNF628, DLGAP1, KCNN3, LMNTD1, ODF2L, FMNL3, ITIH1, AVEN, IZUMO4, ZNF77, DHX34, ACOT1, CES3, USP31, CPSF1, SLC16A4, DLG2
Column: 41392_2023_1511_MOESM2_ESM.xlsx-E6b_Regulatory_unit_top_genes-Unnamed_807
Caption: to various clusters using well-established sets of marker genes (Fig. 3c and Supplementary Data **1**)  Supplementary Data 1

Genes (45): GCLM, AKR1C2, ZFY, BCL6, SMAD4, EYA1, PCDH7, D2HGDH, MTUS1, ABCC4, MUC16, SIRT3, ANKAR, KLF5, DLG1, GTF2IRD1, SPIDR, AARS2, ZBTB44, YPEL2, KLHL8, ZNF805, PPM1H, SLC38A2, ADAMTSL3, AKR1C1, MRTFA, CREBRF, CCNL2, MAP2K5, SLC6A6, LINS1, GABRE, WWTR1, DDX17, ALCAM, TBC1D22B, SUV39H1, ADD3, COBL, EDC3, GUCY1B1, CX3CL1, GCLC, ADGRL1
Column: 41392_2023_1511_MOESM2_ESM.xlsx-E6b_Regulatory_unit_top_genes-Unnamed_808
Caption: to various clusters using well-established sets of marker genes (Fig. 3c and Supplementary Data **1**)  Supplementary Data 1

Genes (38): SNCG, MAP3K10, CDK2AP1, OTUD7B, ATAD3B, CBR1, VGLL1, FANCM, MAOB, CAB39L, SUCLA2, NEDD1, NPIPB7, ZBTB14, PAXIP1, SHISA4, GXYLT2, PRLR, FAM114A2, ARFGAP2, CHST1, GCLM, TMPRSS13, LGR6, GLS, USP32, ZNF136, PTCH2, VPS41, ACACB, GZMB, TMEM132A, ZNF684, GZMH, ADAMTS1, NPIPB6, AKR1C2, EMC1
Column: 41392_2023_1511_MOESM2_ESM.xlsx-E6b_Regulatory_unit_top_genes-Unnamed_809
Caption: to various clusters using well-established sets of marker genes (Fig. 3c and Supplementary Data **1**)  Supplementary Data 1

Genes (33): ELP1, CNTN5, MTMR10, TSPYL2, RGS9BP, LAG3, SERHL2, C16orf54, OSR1, NUBP1, TBCEL, CX3CL1, SLC16A7, CYB5R1, GPX7, DCST1, PID1, TMEM178A, TCP10L, ASIC3, TMEM161A, ZNF595, SLC43A1, ZW10, IFIH1, ELK1, PKN1, GRIP1, FOXG1, ZNF213, PDCD1, CAVIN2, TBP
Column: 41392_2023_1511_MOESM2_ESM.xlsx-E6b_Regulatory_unit_top_genes-Unnamed_810
Caption: to various clusters using well-established sets of marker genes (Fig. 3c and Supplementary Data **1**)  Supplementary Data 1

Genes (37): CNIH2, ZNF180, TMEM191C, MDM2, PNMA1, AGO2, GFM2, TCF7, ACTR6, AP2B1, USP13, DNAJC27, TPPP, DBF4B, TMSB15B, DNAL1, ADGRB2, CBY1, TMEM268, PIGW, ZNF653, EPOR, PCNT, DLX4, MUC12, CDKN2A, SMKR1, PLK4, BBS7, ERI2, CFAP95, HCN4, CEP95, GEMIN6, MED31, P2RX6, VDAC3
Column: 41392_2023_1511_MOESM2_ESM.xlsx-E6b_Regulatory_unit_top_genes-Unnamed_811
Caption: to various clusters using well-established sets of marker genes (Fig. 3c and Supplementary Data **1**)  Supplementary Data 1

Genes (41): AKAP11, LRRC57, ZBTB24, GNGT1, SYT5, ENTPD2, TBC1D7, DDX3Y, ADGRB2, RND2, RAD54L, GMPPB, RRP12, ZNF174, PARPBP, TNNI3, PHF7, ARHGEF33, GNAZ, HROB, PCDH9, TLCD3B, IL18BP, EVA1A, AGT, SLC1A2, NFYB, PDE8A, PCYOX1L, C1orf159, FAM53B, ZNF713, PPP1R26, NUAK1, BRCA2, TTC13, PEX3, HEATR3, CAMKK2, MEIOC, FANCD2
Column: 41392_2023_1511_MOESM2_ESM.xlsx-E6b_Regulatory_unit_top_genes-Unnamed_812
Caption: to various clusters using well-established sets of marker genes (Fig. 3c and Supplementary Data **1**)  Supplementary Data 1

Genes (40): NRARP, LDAF1, HRK, SLC35G1, EDN1, RNF223, UBLCP1, MATN4, ADGRL2, FST, FGFBP1, SPRR1B, KPNA7, NTHL1, PLEKHA4, BMAL2, LIF, LRP12, HBEGF, KRT6A, ARTN, IRF7, S100A2, ERRFI1, ETV4, SNX33, PLEKHN1, STARD5, EFS, POLR3G, PHF23, PRSS8, TMPRSS11E, VGF, AKT3, S100A3, BATF2, PRSS22, CAPN14, SPINT1
Column: 41392_2023_1511_MOESM2_ESM.xlsx-E6b_Regulatory_unit_top_genes-Unnamed_813
Caption: to various clusters using well-established sets of marker genes (Fig. 3c and Supplementary Data **1**)  Supplementary Data 1

Genes (37): YPEL2, KSR1, LIF, SLC15A4, ATXN7L2, TBCEL, VWA1, EVA1B, HEATR1, ATP13A4, MBOAT7, TNS2, FAM222A, STAT3, GBA1, ARHGAP17, ZNF397, DUOXA2, PRRC2A, ARHGAP8, ART3, OPLAH, GGA1, ZNF510, AFF1, SOCS2, LTBR, LSM11, OTUD6B, LRFN3, COG5, PTTG1IP, DHX35, RMND5A, CLK2, YIPF5, GEMIN5
Column: 41392_2023_1511_MOESM2_ESM.xlsx-E6b_Regulatory_unit_top_genes-Unnamed_814
Caption: to various clusters using well-established sets of marker genes (Fig. 3c and Supplementary Data **1**)  Supplementary Data 1

Genes (46): ARMCX1, PFKM, RBM20, USP11, ACTA2, DES, EFEMP1, THSD4, PAQR7, TMEM39B, MYLK, RAD51B, SMARCD3, CCDC3, GPC3, SMTN, CNN1, CAVIN3, DKK3, APOD, BCAM, SERPINF1, HSPA2, ISLR, TPM2, CASQ2, EDNRA, SGCA, SUSD2, SBSPON, NDN, SMOC2, LAPTM4A, EFEMP2, NBL1, CH25H, ACTN2, ZNF708, ACTG2, BMP4, MYL9, SOD3, HSPB7, TPM1, PDLIM3, COL16A1
Column: 41392_2023_1511_MOESM2_ESM.xlsx-E6b_Regulatory_unit_top_genes-Unnamed_815
Caption: to various clusters using well-established sets of marker genes (Fig. 3c and Supplementary Data **1**)  Supplementary Data 1

Genes (40): VXN, PI4K2A, ACTR8, SETDB2, EIF3C, NFIL3, USP40, NOTCH1, MVB12B, ABL2, OSGEPL1, FAM78A, MFAP5, LAMA1, MFNG, MAPK7, MFSD11, ZNF276, TMCO2, AP1AR, HACL2, COL9A2, CERT1, OTULINL, LSAMP, ADAM10, TBX6, MUTYH, TXNRD2, CYB5R4, MAP4K2, UBIAD1, TFF1, ARHGEF18, TASOR, ANKS1A, YTHDC2, PPP1R12B, ERC1, ZNF845
Column: 41392_2023_1511_MOESM2_ESM.xlsx-E6b_Regulatory_unit_top_genes-Unnamed_816
Caption: to various clusters using well-established sets of marker genes (Fig. 3c and Supplementary Data **1**)  Supplementary Data 1

Genes (39): TCP11L2, KLHDC7B, RHEBL1, MMP25, SEC23A, ZNF275, ZNF236, C4BPB, TDRD7, LDB1, VASN, ZNF48, CLCN5, CSRNP1, C4orf46, PHLPP1, TNFSF15, MAVS, CLSTN2, LHFPL1, ENOPH1, PLOD1, ERVW-1, ZBTB5, CCL20, SLC49A3, TBC1D24, GMEB2, ST8SIA4, HAUS5, ELMOD2, EBF4, CPT1B, GABPB2, OSBPL5, NOX4, MGAM, DNAJC9, ZNF280B
Column: 41392_2023_1511_MOESM2_ESM.xlsx-E6b_Regulatory_unit_top_genes-Unnamed_817
Caption: to various clusters using well-established sets of marker genes (Fig. 3c and Supplementary Data **1**)  Supplementary Data 1

Genes (51): RHEB, GBGT1, DEDD, SNX3, POLR2L, SLC46A2, CISD2, RBM7, ANO7, GLO1, TCEAL9, UBE2N, SERF2, SRP14, MICA, POLE4, OST4, SMIM30, TAF9, TPRKB, KRTCAP2, ZNF93, NAGK, MTMR11, RTCA, THG1L, SNRPB2, COMMD6, NDUFB2, PFDN2, MCTS1, MAF, EIF3J, SCOC, SLFN12, ATP6V0E1, SNAI3, ARL2BP, RAD51B, IMP4, NPC2, SUB1, IL11RA, ADORA1, SPMIP4, ENY2, CRISP3, PFN1, TMEM60, TMEM218, PFDN5
Column: 41392_2023_1511_MOESM2_ESM.xlsx-E6b_Regulatory_unit_top_genes-Unnamed_818
Caption: to various clusters using well-established sets of marker genes (Fig. 3c and Supplementary Data **1**)  Supplementary Data 1

Genes (40): HMSD, SLC5A7, THAP1, ZNF300, TMED8, KNL1, ODF2L, NUDCD1, FBXO30, RGCC, NBPF9, CPE, ZFP37, ABCA8, ARMCX6, GPA33, RGMA, CEACAM3, CD160, ZNF654, DYSF, HEATR5A, ZNF181, LYL1, SIK2, INSIG2, PF4V1, SAMD13, CST4, PDCD1, CBX5, KLK14, BBS7, SYNPO2, SETMAR, RBPJ, CSF3, C2CD4D, KCNJ3, PTPN4
Column: 41392_2023_1511_MOESM2_ESM.xlsx-E6b_Regulatory_unit_top_genes-Unnamed_819
Caption: to various clusters using well-established sets of marker genes (Fig. 3c and Supplementary Data **1**)  Supplementary Data 1

Genes (31): ZNF804A, ARMCX5, WDR25, ZFC3H1, BCS1L, DRG2, IL1R2, LMF1, SLC6A15, NUP62, LAMA3, URI1, AIFM1, ZNF169, ZNF205, SEMA6D, SNX9, TFAP2C, SYNDIG1L, EML2, SCUBE3, SUPT7L, VLDLR, NIT2, CEP19, FOXH1, WBP1, IL17RE, CEL, NMRAL1, NPIPB6
Column: 41392_2023_1511_MOESM2_ESM.xlsx-E6b_Regulatory_unit_top_genes-Unnamed_820
Caption: to various clusters using well-established sets of marker genes (Fig. 3c and Supplementary Data **1**)  Supplementary Data 1

Genes (46): CNNM4, POMGNT2, BIVM, ZBTB44, SP1, CDCA7, LGALS7B, ZNF865, WWC1, NOL8, RNF17, NLRP12, GATA2, LRRC32, CCR2, TMEM201, SS18L1, AKR7A3, EPHB4, PKIA, CD207, LPIN1, TMEM52, RNGTT, LIN9, DNAJC22, SPTBN5, MT3, ZNF431, CRTAM, ABHD8, DDX55, CAGE1, FXYD2, STON2, FOXK1, SMIM24, MUC5B, ADCY4, PWWP2A, NAPB, FAM168A, PIK3R6, LRRC74A, CLIC5, LYPD6
Column: 41392_2023_1511_MOESM2_ESM.xlsx-E6b_Regulatory_unit_top_genes-Unnamed_821
Caption: to various clusters using well-established sets of marker genes (Fig. 3c and Supplementary Data **1**)  Supplementary Data 1

Genes (49): BAG2, HACL1, RPE, HOMER3, PDCD10, ERMN, CCT4, ATP5PB, PPAT, SERTAD4, DLX5, POU2F3, CAMKMT, SRPX2, P2RY11, EFS, NDUFA9, CD9, ITM2B, USPL1, SPESP1, UTP15, DYRK4, PSMD6, ELOVL4, ANXA1, TMEM132A, LAPTM4A, IRAG2, DDX1, DAB1, CPSF3, LRRC75A, SUCNR1, PRIM2, ATP5F1C, PSMA4, PIK3R2, MMUT, CRYM, UQCC6, YWHAQ, HNRNPM, HDAC2, UQCRC1, ACOT13, PRTG, MYC, TRMT1
Column: 41392_2023_1511_MOESM2_ESM.xlsx-E6b_Regulatory_unit_top_genes-Unnamed_822
Caption: to various clusters using well-established sets of marker genes (Fig. 3c and Supplementary Data **1**)  Supplementary Data 1

Genes (45): PHLDA1, CXCL8, HSPA1A, FKBP4, HSPH1, UBC, GADD45A, NEU1, CXCL2, RGCC, ATF3, APOE, HSPA8, PRSS21, MZB1, ANXA1, TRIB1, MCOLN1, SLAMF9, CSF1, RASGEF1B, TUBB2A, OSGIN1, HCAR3, CXCR4, ELAVL4, DNAJA1, SLC52A1, DYRK3, KLF4, LANCL2, IRAG2, HSPA1L, TNFSF14, TRAF1, IL1B, IL6R, SERPINH1, LTBP3, DCSTAMP, UBB, ECM1, DUSP14, DNAJB1, CLCF1
Column: 41392_2023_1511_MOESM2_ESM.xlsx-E6b_Regulatory_unit_top_genes-Unnamed_823
Caption: to various clusters using well-established sets of marker genes (Fig. 3c and Supplementary Data **1**)  Supplementary Data 1

Genes (34): SLC26A4, NCDN, ZNF573, MS4A14, SCNN1G, ALPL, LRRC31, PARD3B, GSDMC, PCTP, PGM5, PF4V1, PRDM16, SHH, LRRC25, FMO5, DNAJC12, JAG2, CAD, SLC29A4, GBP5, RETN, CDH26, TPO, CHAMP1, RAB6B, ENO4, ANKRD23, PPP1R9A, PRDM7, NPTXR, SUPT3H, GCDH, AJUBA
Column: 41392_2023_1511_MOESM2_ESM.xlsx-E6b_Regulatory_unit_top_genes-Unnamed_824
Caption: to various clusters using well-established sets of marker genes (Fig. 3c and Supplementary Data **1**)  Supplementary Data 1

Genes (33): MB21D2, NEK3, SHISA6, GAS2L2, BAALC, SART3, ARID5A, JAK2, ANKRD53, PRICKLE2, ACVR1B, SEC23IP, FHOD3, DNAAF11, TSTD3P, HNF1B, CCDC102A, SOX5, TIMP4, C2orf92, TMEM68, PTCH2, C6, SH2D3C, WDR17, KCNB1, ZSCAN22, SPINK2, CD200R1L, ADGRL1, RHEBL1, LHX6, C1QTNF4
Column: 41392_2023_1511_MOESM2_ESM.xlsx-E6b_Regulatory_unit_top_genes-Unnamed_825
Caption: to various clusters using well-established sets of marker genes (Fig. 3c and Supplementary Data **1**)  Supplementary Data 1

Genes (34): FBXW11, CSMD1, AGAP3, PLCB1, VCPKMT, ACVRL1, PELI3, IFFO1, ZNF829, GPR155, LSG1, PLOD1, ZSCAN9, ABCB10, RNF125, ATP10D, ZNF362, RBBP8NL, LDLR, QRICH1, METAP1, ZNF317, PDE4D, RET, PAQR7, PDCD11, FAH, WDR91, RAP1GDS1, PARP10, ZNF780B, RIMKLB, PLA2G2C, BIRC7
Column: 41392_2023_1511_MOESM2_ESM.xlsx-E6b_Regulatory_unit_top_genes-Unnamed_826
Caption: to various clusters using well-established sets of marker genes (Fig. 3c and Supplementary Data **1**)  Supplementary Data 1

Genes (40): FCN1, PTGER2, WDR76, S100A12, CDH6, BCKDHB, DHX40, EVI2A, MZB1, NEDD4, PRDM16, MUCL1, ODC1, ALDH3A1, PMEPA1, WLS, GRAMD2A, ITM2C, PALLD, KAT8, TLDC2, LEMD1, RTL5, ELOVL7, MED30, CD27, PRKCB, SCAF8, STRC, SIRPG, SPOCK2, GNMT, RPS6KA5, IL7, AZI2, APOC2, KCNB1, TTC21B, AGBL3, CHPF2
Column: 41392_2023_1511_MOESM2_ESM.xlsx-E6b_Regulatory_unit_top_genes-Unnamed_827
Caption: to various clusters using well-established sets of marker genes (Fig. 3c and Supplementary Data **1**)  Supplementary Data 1

Genes (35): ZNF615, CEL, ACSM3, RIN1, ABCA10, ZNF208, MIX23, WDR75, DNAJC5G, RTN4IP1, ZNF667, ZNF683, LIF, OAF, ABCC10, LHFPL1, MYC, EFEMP2, ZNF41, TMEM63C, CAMTA2, DES, P2RX6, ARHGEF4, ANO9, CHST3, ANKH, FBXO8, AMN1, CCDC144A, SRPX2, TOP6BL, SOD3, TNS2, FAT2
Column: 41392_2023_1511_MOESM2_ESM.xlsx-E6b_Regulatory_unit_top_genes-Unnamed_828
Caption: to various clusters using well-established sets of marker genes (Fig. 3c and Supplementary Data **1**)  Supplementary Data 1

Genes (39): SLC16A2, TENM1, LY6K, DEPTOR, ZNF641, LRRC19, ZNF354A, PAQR7, ARHGEF6, DMRTC1, RNF121, ZNF556, SCNN1B, DHDH, DPP4, PMS1, DGKG, PRKG2, ZNF830, ADARB1, DDX50, MYOZ3, ZNF665, TRPV6, SLC9A5, ALKBH2, LCN12, HRH2, CCNL2, PHLDB2, ZNF716, PRSS57, ELAC1, FOXO6, SLC4A4, PRDM16, TMEM45A, CNTN3, CD200R1L
Column: 41392_2023_1511_MOESM2_ESM.xlsx-E6b_Regulatory_unit_top_genes-Unnamed_829
Caption: to various clusters using well-established sets of marker genes (Fig. 3c and Supplementary Data **1**)  Supplementary Data 1

Genes (38): NCBP1, SCLT1, SLC25A51, MICU3, PID1, ANK1, ADCY2, E2F4, TSPYL5, TMEM74B, S100B, SRBD1, GPX3, PIGA, NMB, CALCRL, TMEM100, PLB1, AGK, TMEM192, ZBTB40, PEX11B, MED15, NIPA1, FHIP1A, FBXO17, JDP2, XCL2, CERS6, LPAR1, CCBE1, CA10, ENPP3, MFN2, ZNF808, STOM, SS18L2, TUBG2
Column: 41392_2023_1511_MOESM2_ESM.xlsx-E6b_Regulatory_unit_top_genes-Unnamed_830
Caption: to various clusters using well-established sets of marker genes (Fig. 3c and Supplementary Data **1**)  Supplementary Data 1

Genes (37): S100B, ZDHHC9, RAB11FIP5, MYO10, KIFC3, NFATC1, ZNF358, AAAS, ZCCHC14, RIMS3, ELAPOR2, DDX56, CCDC149, GATA1, COLGALT2, ZBTB24, MMEL1, TM9SF1, ZNF517, KLC4, RHBDD1, KLHL27, NAF1, ZNF439, C9orf43, TIGD6, EIF2D, GSTCD, CACNB1, SLC18B1, TMLHE, DROSHA, RAI2, DUSP16, RFXAP, TECPR2, ADARB2
Column: 41392_2023_1511_MOESM2_ESM.xlsx-E6b_Regulatory_unit_top_genes-Unnamed_831
Caption: to various clusters using well-established sets of marker genes (Fig. 3c and Supplementary Data **1**)  Supplementary Data 1

Genes (46): ADIRF, CXCL10, IRF5, TMEM229B, RAB3B, GMIP, DENND5A, DNAJB4, WDR73, PNPLA6, RUBCNL, CTRB2, IFIT1, TRPV2, CHST14, L3MBTL3, CCDC22, RRAGB, C6orf136, MBNL2, RABL3, PDZD7, ZCCHC4, RIOK1, RBL1, SNCG, SDS, JPH4, RGS12, BRCA2, DIS3L, ANXA2R, OXNAD1, SLC30A1, LYNX1, ZNF2, MPND, SIDT2, H2AC8, FCER1A, FZD6, CXCL5, PLXND1, SPRR1A, RNF222, C1QTNF1
Column: 41392_2023_1511_MOESM2_ESM.xlsx-E6b_Regulatory_unit_top_genes-Unnamed_832
Caption: to various clusters using well-established sets of marker genes (Fig. 3c and Supplementary Data **1**)  Supplementary Data 1

Paper: PMC10256976 (part 16 of 42)
